Paper: PMC5946158
Gene lists read by software from the paper's tables and supplementary files (Rummagene). Names were converted to human gene symbols, whatever the organism studied; row order is not kept.

Column: IID3-6-194-s001.docx-0-Target
Caption: Table S1. Monoclonal antibodies used in this study  Click here for additional data file
Genes (7): TNF CCR5 CX3CR1 IL2 CXCR3 CD4 CD8A
